Paper: PMC9313526 (part 5 of 7)
Gene lists read by software from the paper's tables and supplementary files (Rummagene). Names were converted to human gene symbols, whatever the organism studied; row order is not kept.

Column: elife-68035-supp1.xlsx-expanded_hiPSC-gene_symbol
Genes (2455): S100A9 TIMP3 ANKRD34B KCNK12 PMM2 NDRG2 JCHAIN TBC1D30 SAGE1 LRRC75B GALNT18 SORCS3 ST18 PIK3CD SHISA6 RASGRF1 DBNDD2 ADRA1A FAM163B PTH2 C4orf51 TLR4 CA12 CCBE1 SPATA31C1 PPP2R2B CCKBR MMP24 ID3 RAMP3 APOC4 MS4A15 PPP1R3C VASN ZBED2 FGR TMEM141 IFITM5 NPFFR2 CRLF2 IL20RA CDA HACL1 MSLN LGI4 AREG EVI5L ACTL6B TMEM191B NDRG1 CHP2 NPTX2 NAGS ALDOA ADAM12 CLEC14A PHF11 DGKA ERG LRRC2 COL4A4 EMX1 PCP4 PTAFR ELAVL4 LTF AIF1 TCL1A HBB EREG NRROS LRATD2 ERP27 RASD2 NANOGP8 ZAN CGNL1 TPPP2 NSMCE1 NAPRT PRICKLE4 RUFY4 ESRP1 MYCN FSD1 CDH20 SLC67A1 ERAP2 CYP4F22 SORL1 ADGRF4 MMEL1 EPGN FGF1 KCNH4 TPM1 HLA-DQB1 CEACAM21 WNT7A ARK2C PPM1M CST5 ADGRG6 NPSR1 NINJ2 SLITRK3 HLA-DRA FMO1 MMD2 IQUB NKPD1 CARMIL3 FFAR1 F13A1 CHST8 SCG5 JMJD7 UGT3A2 PHGDH B3GALT1 SYTL2 GDF1 IL22RA1 MFSD6L F12 LDHAL6A GLIS3 KLHDC7A CA11 CPAMD8 VAV1 SDS SDCBP2 ITGB6 TTYH2 PCDHB7 TMPRSS2 TMIE TJP2 CBY2 CCR5 KCNS3 PLEC ADGRA1 ALPP NCF2 PKP3 SOX14 CYP26B1 GALR3 PDPR ZNF16 SMPDL3B GREP1 BCL6B TMEM42 SERPINA3 CDH5 SLC25A23 GPAA1 ADAMTS15 TAS2R3 MFAP5 SLC7A9 SOX8 FEZF2 SNCB GABRA3 ZNF572 TEF GPX2 SLC49A3 ST8SIA6 GARIN5A HCST ABCA3 VPS51 TAP1 P2RX2 ICOSLG PROKR1 ANGPT4 KCNE2 NOS2 GRM4 ELN MYL11 IFI44 TRPV2 B3GALT2 KLRF1 NTS CHCHD2 LAYN CCR1 CHST13 KCNF1 ADAP1 SGSM1 ETHE1 TRIM25 GABRA2 PANX2 RELL2 KCNS1 LGALS14 PIANP GFUS FAM110C UPK2 TNNI3K CPN1 PCYOX1L GJB2 TMIGD3 RINL CRX PNMT CXCR4 C9 PRSS12 ITLN2 VWA2 RBM43 TEX46 DNAJA4 PRR36 NAPSA WNT8B CTAGE8 KLK13 IQCF3 ADGRG7 ADAM18 CROT LINGO3 SMOC1 OLIG2 FOXD3 CYP2A6 HPSE SLC35D3 LY6H SHISA4 GNG8 OMG NCR1 SCRN2 DENND1C COL25A1 GGTLC2 TRIM38 ZDHHC22 MYH2 KLK4 MGLL KLK8 GSAP LRRC24 SLC18A3 SAXO5 RAB40AL NPAS4 ALOX12B AK5 P4HTM GH1 SPOCK2 SPMIP10 PROC FCMR GRIFIN AHRR RCVRN HVCN1 EDN1 PRRX2 RLN2 LCN10 EEF1A2 CALCR SNAI2 MISP DPYD FOXA1 PIP5K1B MMP11 RHOH CXCL10 MIF NOS1 SEMA5A TTYH1 FITM1 TNFSF18 GRAP2 TMEM176B VENTX AQP4 GPR143 DRC12 RPS4Y1 CNTN2 ERVMER34-1 PLEKHN1 IFITM10 SIT1 ZC3HAV1L RGL3 C12orf57 ADA DISP3 GFY MUC4 OTOG SLCO4A1 LHPP SOD3 CFAP91 MPZL3 PAK6 SACK1A NCF4 ADAMTS8 FXYD3 LYPD3 NPY PDGFB ABHD12B GAL3ST1 LMF1 LCK CYP2F1 IGFBP6 GJB5 ADORA2A HEPHL1 GLYATL1 RAB7B CCR10 RNF208 CALML6 SLC30A10 TMC4 SHKBP1 HSPG2 GPR68 RARRES2 KCNH1 TLE6 SIGLEC6 SFTPD ITGA2 EDNRB ID1 SLC27A2 TLE2 PRR35 FHIT CCL28 FBXO24 TXNIP HCAR3 MMP23B ZNF385B CBY3 SLC30A3 CXCL5 TCEAL6 ARC LY6E CYC1 SORBS2 BTBD8 SOX21 CSF2RB COQ8B SPATA46 TGM2 FAM177B SLC22A7 ABLIM3 HAAO GSDMD KIRREL2 DPPA3 KIF17 PARP10 KCNQ3 SHANK2 PRPH2 CD3D CD300LB SPDEF PFKP CD72 PKDCC TUBGCP6 SIGLEC8 SOAT2 CCDC88B PTGES EPHX3 RASAL1 ENTREP2 RASL11B RPS4Y2 LMX1A ZFP41 CHRM4 SACK1F ZMAT4 QPCT LOC102723475 SPESP1 LAMA3 ZNF34 H3C11 IL1RN LY6D KIF1A MLNR PEBP4 PADI1 CACNA1F SFRP1 SH2D4A AIM2 PIWIL2 TGFBI PMAIP1 HTRA3 KCNAB3 ACKR2 STYK1 S100P PRSS50 LUZP2 COMP PCDHGA3 FREM3 SNRPN TRIM55 ABCB4 RNF183 PDE4B PLVAP CPLX1 C16orf82 SLC17A7 FAM180A MYF6 ADRA1D GCKR KCNK6 SKOR2 CDH15 MFGE8 DBP CPLX3 ADIRF GRIN1 LYVE1 NT5E BMP2 C1QC TLCD3B GRM3 PNOC MICAL1 KCNH3 PSMB8 ST14 CGB7 PROKR2 PTHLH NNAT MYH14 FBLN7 LY6L ABCA12 SLC28A3 CAPSL C22orf15 GDF15 SUN2 DIO1 NFASC ALPG B3GALNT1 KRT14 LRRC38 SRMS ACKR3 SLC39A5 MAGI2 SPIB ZNF80 CRACR2B S100A14 SLC12A9 TTLL1 SULT2B1 TNNT2 NPIPA2 PENK OCLN PRSS8 STK32B SUSD4 ADGRB3 DPEP3 BOP1 TSPAN2 ETV3L SEMA5B PNKP GSTT1 NRP2 PRSS21 SLAMF8 FAM110A MACC1 TBC1D3C REEP6 SCN9A C1QTNF4 FOXQ1 ZNF717 ACAN ID4 SLC17A8 CDC42EP5 ADRA2B TBC1D2 CNTN4 SLC44A3 STK11IP CPNE5 BTD RAB15 AGMAT ASB5 ATP8B3 ULBP2 PRR15L FAM50B BOK FAIM2 ERBB2 ARHGAP8 DUOXA2 TTC9B PTGS1 PLEK2 ULK4 NPIPB15 KIF19 LARGE2 RHBDL1 SCN11A GBP2 S100B CLMB TCP11X1 MTMR11 TINAGL1 MSMP DNAJC12 ADRA2A KCNE3 PDE2A DSC3 PWWP3B PTP4A3 CBS TMEM125 DLL1 MGP FOXH1 SEMA4B SCGN EPS8L1 KCNQ1 MB SLC2A1 TMBIM4 GCK XG UTS2 MZF1 SNTN TM4SF18 TICAM1 PEX11G PDZD2 TCEAL7 TNFRSF11A AMIGO2 ESM1 ASTL HS3ST2 VTCN1 SIX3 HS3ST6 CATSPERG FGF11 GOLGA6A SERPINB7 GIPC2 PSG1 EPHA8 EVA1A TEAD3 CPNE7 VGLL1 ME3 ANKRD22 SNAI3 SIX6 SND1 STAP2 LAMB4 FASTK STK32A GSC2 KIZ DPP7 LYPD5 LRP2 KRT5 CIART KRABD1 HBZ ASGR2 RBFOX3 AIG1 HR MMP7 TTLL13 PWP2 CXCL16 PRM1 TREX1 TMEM26 KRT6B RNF223 IL24 WFIKKN1 DNMT3L EPS8L2 ZMYND15 CD8B C17orf107 DRGX MACROD1 MEI4 RAB27B TRIM47 LCN2 MMP9 OAS3 PIP5KL1 MAPT BCAN SPRR2A MARCHF4 ABR GRIN2B NHLH2 UPK3A GPBAR1 TMEM40 WNT1 KCNJ1 SLC68A1 CTHRC1 KRT6A MYO1E BTBD17 SLAMF9 NPAS2 TMEM151A ANGPTL4 CIROZ ARTN PNMA6A ZNF562 GALNT14 WBP1 PLA2G12B KCND3 CALCB TSPYL5 STING1 NACA2 A2M TYMP THY1 FAM131B MEP1A C19orf81 RXFP1 CDSN PTGDS PARVB CDCP1 TULP1 PDLIM3 IL17RE SERPINF2 ODAPH PRKCG CDH26 TYRP1 TXK LSAMP SPAG4 THBD NFAM1 TSPEAR CNTN1 GRIA1 WNT7B NANOS2 TUBA4B FAM81B ACSM3 TCIM RHPN1 ZAR1 ICAM3 RBFOX1 ALOXE3 ISM2 FAM228A BEST4 CLDN3 PCDHGA12 TFR2 C9orf50 NTM DUSP6 DDIT4L C20orf96 SLC16A3 MATK NGEF AQP1 FAM3B TMEM92 TESPA1 MYO7B FNDC1 TAGLN SLC4A10 PCOLCE MUC1 ADCYAP1 KIRREL3 LRRC14 ADGRE2 CXCL3 DNER ADAMTS2 BEAN1 GAD2 ADGRG2 RAB42 HSPB1 CUL9 CDC50B USH1G TMEM102 SLC5A7 KCNC2 TFF1 EGFL7 PARM1 LBP PPP1R1B TPD52L1 EPHA6 COL11A1 A4GALT BHLHE23 UQCRHL PXDNL AKAP3 MPZL2 COMT METTL26 HK2 NUP210L ADARB2 ASMTL CLIP3 ST6GALNAC1 USHBP1 ABHD14A ACTC1 SEC14L5 SEMA3F EIF3E YIPF7 FGF20 PLPPR3 ACOT8 GCNT4 LAMB3 NLGN3 INMT CACNG7 EEF1D BAIAP3 ATOH1 CRB3 XAGE2 RGS22 GRHL2 ENTREP1 GGT1 SCT CSMD2 MAL2 SCN1A C2CD4C SSH3 RASGRP4 ABTB3 RGCC LDHA TGFA HAPLN3 TRIM58 HEPH TNFSF15 EDNRA FEZF1 MYB SYNDIG1 KIAA0319 CLSTN3 CRHR1 C1orf87 YIPF2 C2orf78 SYPL2 CFAP65 PCDHB6 PLEKHB1 C20orf202 PFKL CHST9 NELL1 ANKLE1 ITGA3 MYF5 VSTM5 SLC18A2 CABP1 MARVELD3 CCDC9B BCL2L10 ITPR3 COL6A3 TAC3 TBC1D3I FOXA2 CYP11A1 FAT3 CMKLR1 TNF SSTR5 MLXIPL ASGR1 CDH17 XRCC3 PI16 VAX1 NKX2-4 RNF39 IGSF22 DPYS GRM1 LMOD1 CCK ASCL2 LLGL2 INSL3 HTR6 MYMK DKKL1 AADACL3 IGSF21 RNF157 DSCAML1 HES7 TMEM52B DBH TNK1 CCDC152 RPS6KA2 NPR3 COL16A1 S100A3 JPH4 FGA SHARPIN TMEM108 PROCR CYP2S1 ARMC12 NPY2R SSTR3 ZNF544 TGFBR3L KLHL34 MAMDC2 ERVFRD-1 CA10 MYADML2 MYOZ1 NDUFAF3 PFDN4 TRAF1 DPEP1 PHF24 ADGRB2 PLD6 RBBP8NL RAP1GAP2 RFTN1 CHAD EIF4EBP3 SYT10 GATA2 TMEM114 DIPK1C FBP1 IL36RN SRY SERPINB3 CST9 RNF175 TBX6 CYP4X1 ZPLD1 KDELR3 SLC30A8 HBA2 TNIK ZNF750 ECRG4 TRIM29 FAM135B SPATA22 NHLRC4 CIMIP2B CHRNB3 FERMT1 HCK KLF1 ZMYND12 SH3YL1 FADS6 ATP4A C13orf42 ACY3 C1QTNF5 CCL26 MVB12A HSF1 TPI1 BIK SCNN1D ZNF257 LY6G6C MAFB CHRND ERN2 CCDC110 NPIPB7 CNPY1 ZSCAN5C MIA2 TRPM2 PDLIM4 PCDHA13 ACTA1 NSG1 CIMAP1B CSH2 ANKRD37 CRYGD ALDOC CXCL6 TMEM200A OXER1 SCN4B PLAAT2 ZNF436 LGALS3 CD177 VSTM1 FCER2 OTX1 REPS2 ZNF860 BMP8A DRD2 LKAAEAR1 UPK3B NPR1 KCNJ4 H2AC7 MYO1G HCFC1R1 NDUFC2-KCTD14 CD248 TMEM151B PAX8 SH3GL2 MEIS3 KRT16 ADTRP DOC2B GPR139 CD84 EPN3 EGR2 RIMS4 GCGR CFP KRTAP13-4 FAM181A RAX PROK2 KASH5 CAMK1G SPTSSB HDC OXCT2 PGLYRP4 HRH3 PDE4C SEMA6D TBX3 CMTM2 PRSS16 ARHGAP4 MEPE DIO2 CDYL2 ELFN2 JAM2 KMT5C CHI3L2 ZNF775 PLA2G10 ANG BRME1 GRIA4 TFAP2B PUF60 S100A8 SLC33A2 DNAAF8 PTGDR KRT19 SEMA6B PIWIL3 ANO9 ARFGEF3 SRGN PLCH2 EGR4 VWF CATSPERQ RARRES1 SYT17 ATP2C2 SPRY4 KCNC3 NPHS1 SMCO1 CDC42EP2 HSD3B7 RALGPS1 KCNMA1 HHIP ETV2 NIPAL4 PIK3IP1 UBE2L6 EPAS1 LY6K HFE CALB2 SEC14L2 GRB7 FUT2 ZNF662 TMEM191C CYTL1 GLI1 ARHGAP40 CLEC4A FGD5 SEC14L4 DSG3 ADGRG5 RIIAD1 FZD8 LOXL3 ODAD1 CCDC60 GAA SKAP1 COX6B2 GABRE HSPB6 ITGBL1 ATP6V1G2 KRT75 BTNL2 ZNF385D F7 FER1L5 ESYT3 LYNX1 GPRC5C ERAS ACOXL NETO1 CASP4 SHD CPSF1 COL11A2 FSTL3 PGLYRP2 ART4 PCDHB5 HMGCL TMEM59L ZC3H3 HES5 KCNK15 ACY1 SERPINA11 TMC1 CRYM LMTK1 IQCJ-SCHIP1 KDR FCGR3A SEC14L6 RTP3 ADSS1 MRAP2 COXFA4L3 APOL1 HMSD HS3ST5 GSTT2B HEY2 PON1 KRT3 GBP3 CPT1A GRIK3 CACNG8 KCNN2 PSD4 MAPK15 GOLGA8T HESX1 TM4SF1 CDH3 DTX1 HDAC5 PHC1 OR2W3 PRKCB SLC25A2 CD19 ASPG PLAU DYSF HSF2BP LTBR GABRG1 EGFR TCEAL2 ECEL1 RGN LAG3 ERVW-1 SMIM10L2A DAPP1 LOXL4 GPR108 GZMA KCNG3 HHEX LIN7A VPS28 MAG MAST1 SCNN1A FCHSD1 WDR54 COX4I2 WNT10A NTF3 PINLYP B3GALT4 MALL RAC3 TACSTD2 C1orf21 TGM3 GJB3 FETUB FSCN2 GRPR LAMA5 RAB17 TMEM253 SLC38A3 GLP1R EVPLL HYDIN GATA3 SEL1L3 GH2 SLC6A1 DGKQ BOLA1 SCGB3A2 MXRA7 IL17RC IGFBP2 BLNK OSTN ENG CHRM1 CRISP2 ELMO3 EVPL PLA2G4F GOLT1A HSD17B14 BCO1 KRTDAP DUSP2 SVOPL KCNJ13 HLA-DQA2 SLC44A2 WNT6 RCN3 MELTF ERCC1 LRRC4B NBL1 MMP25 CFAP77 CSF1R SLC25A47 FYB2 NLGN4X DGKK PPL DRD4 SRRM3 POU2AF3 FGB SERPINB4 FGF19 ATIC ZNF517 KCNK17 NLRP2 RWDD2B CAPN13 TEN1 MIOX RASGRF2 PHLDA1 ERICH6 LRSAM1 CRB1 POU2F3 BHLHE40 SLC9A5 CXCL8 HLA-DRB5 ANKRD24 MLPH PSG4 HPSE2 PALM KRT13 BMP6 CELF5 C1orf116 CFC1B LYZ ACTG2 GPR160 OXGR1 PAK5 NME3 MAT1A RNASE7 CABCOCO1 SLC2A10 MYBPC2 NOG XKR5 CA3 CFAP61 LINGO2 RIPOR3 TTC22 NLRP7 SH3TC1 SDC2 MYL9 ICAM4 FXYD6 PRND CIMAP3 FOXG1 DUXA MAGEA6 DUOX2 GRM5 BSPRY SPRY1 FCGBP DLK1 GALNT3 SCN5A RALYL TMEM106C M1AP RAB37 MMP1 SORCS2 SPRR3 BEST2 THEMIS FRMD1 NYNRIN CRYGS MC5R GNG7 SLC1A6 HEYL CDK18 FAXDC2 DDIT4 GPR162 ETS2 PLBD1 SLC25A27 ITGA4 RBP7 VWA5B2 LHX4 FAM120B APOBEC3D CD40 ISL1 NFATC2 SLC52A1 TMEM163 RORB GPR39 ADAMTSL5 CPNE4 COL23A1 ASCL5 SPOCD1 ANKK1 QNG1 NTSR1 RHBDD1 TRIM4 NR3C2 CLCNKB CHRNA4 PRSS57 SLITRK4 LMO1 WNK4 SERINC2 VCX3B PSMB9 RBPJL C19orf33 NCR3 CYGB TNFRSF6B HTR1E MEGF11 AQP5 SSC4D OVOL1 CAPN6 CAPS KRT31 ZFP82 HAVCR1 NOD2 C11orf52 GPRC5D CNTN6 KRTCAP3 NOX3 LHX8 FLNB GPR78 SLC1A1 CLDN9 MEOX1 RADX CAPS2 SYT16 PLPP2 ZNF680 ODAM LHX2 EHHADH HAGHL UPK1B KRT6C ACTR3C BHMT2 P2RY6 AGR3 CYS1 TINCR BMF C11orf87 OVOL2 SPMAP2 LTB ATP8A1 OCIAD2 SYTL3 CAV2 LGALS9C SCNN1G HID1 CLC EPCAM SLCO2A1 SLC2A9 OPCML RNLS TMEM61 SHC2 NALCN EGLN3 AIPL1 CCR9 SLPI AMZ1 ANO1 CD274 PLEKHG4B KCNK9 GADD45B RHCG FNDC4 SLC5A9 LIAT1 MYOCD ASB2 GNAT1 MUC3A SPRR1B OTX2 IL1B TTLL6 CYB5R2 ALS2CL SYNGR4 PCDH12 GPNMB PLA2G4C FOS DENND3 ACE GFRA1 ACOT2 FAM162B KSR2 ITGB4 IGFBP3 BCKDHA PAX6 ITGB7 EPSTI1 TNFSF10 CYP2B6 MROH1 PTGER2 PSG5 CERKL GAGE1 CA9 SPINT1 CST6 ADGRF3 RTBDN GPR132 PTGIS SGCA SLITRK6 SNAP25 BNIP3 FUT3 KRT7 TERT CIDEB PYGM PSD2 SMIM1 TSGA13 EPPK1 CACNA2D4 TPSAB1 FRAS1 CFAP99 MADCAM1 OXT SATB1 SNPH CD1C FSTL5 IL17C GALNTL6 OPTC IER3 ACRBP NCAM2 HTR7 CBX7 PTH2R NRN1L TMEM132D PRSS22 APOLD1 NFE2L3 CORO7-PAM16 POU3F1 KLHDC8A MUC16 LDHD AP1M2 ELF3 GSDMB EPHA1 DNMT3B PLEKHG5 CRYAA KDF1 HMX2 TSPAN1 ARHGEF19 OSBPL10 PDE3A ADCY5 DGAT1 RFLNB TBX2 VSNL1 MOV10L1 TNXB IVL SERPINE1 RPL9 ACOT1 BOC KCNN4 SPACDR AHSP PNPLA5 TMEM221 ACTN3 PIH1D1 TJP3 EDN2 FOXC2 PHACTR3 MOB3C SOX9 POU3F4 TMEM38A CBLN4 KLHL14 LDHAL6B GLIPR1 SFTPA2 RAB19 TSPO SPAAR LAMB2 PRRT2 SYCP1 PDE9A CACNA1H INSC SECTM1 SLC2A14 C6orf132 ADAMTS16 SCEL KLK6 STX19 PSCA PRKCH PCDHGB5 ZSWIM4 KCNH8 CYP26A1 MARCHF10 GJA4 MAF1 ADAM28 NOA1 GNA14 CD300A TMEM143 FOXA3 SLC7A8 GMPR EGR1 RBPMS ZNF732 ACOT4 GIPC3 OTOR NBEAL2 KANK4 KISS1 SLC26A1 TLE5 FBXL16 INSRR HENMT1 TMTC2 UNC5A PAQR5 LNX1 IL6 IFI6 APOBEC3A ABHD8 FXYD1 LRRC3B PAK1 ARHGDIB ZBTB16 SERPINB5 ELAVL2 MBP FZD7 TMEM130 NEK11 RIPK3 CLEC4G TSPOAP1 PCSK4 CGAS TUB AFAP1L2 DPF3 SALL2 HRH1 SYTL1 CRISP3 ACSM4 NAB2 SYNDIG1L HSPB7 ZFAT ZP4 MEGF10 PKP1 TYRO3 ARL14 ESR1 TTR CMTM5 KLK10 GAS2L2 PKHD1L1 PLSCR5 NECAB2 KRT34 CCNA1 CILP2 CLDN4 KCNIP1 SMIM24 COL5A1 FGD2 EHD2 COX7A1 PLEKHG3 SYNPR FBXO2 HLA-DOA CORO1A UNC93B1 UPK1A GRAMD2B PTPRT HLA-DPB1 MOS ADAD2 VSX2 SCRT1 MFNG GNA15 QTGAL FRZB IHH MPDU1 SH3BGRL3 CD6 UGT2B4 IDUA ATP13A4 BHLHA9 CASP9 DPYSL5 WDR86 CGB8 BDH1 ISG15 RASA3 LAMC2 CSPG4 AGBL2 STARD13 ANPEP CYP1A1 TPBG LILRA5 LRRTM1 ZKSCAN7 RNF212B CORO6 STMN4 UCMA FEZ1 PHYHIP XYLT1 NGFR RGS9BP CTSF GUCA1A SPEF1 FOXO6 CLDN23 RECQL4 TMEM54 EPHB6 CABS1 ESRP2 SARDH CASP10 ERBB3 CLIC3 HLA-DOB CLEC11A GREM1 MAP3K13 ENTPD8 AMBN CXorf49B LMO3 HLA-A SPTB FKBP8 CFAP96 MCF2L LY75 ADCK5 OLFM2 NOXA1 ZNF723 AVPR1B VILL A2ML1 TOR4A NTNG1 DNAJC15 ARHGEF35 PFN3 HSD11B2 SDR42E2 FBXL6 TGFB1I1 NSUN7 RASGRP2 MUC12 CYP26C1 SYNGR3 PRR5-ARHGAP8 UROC1 SLA NEDD9 VIPR2 MMS19 EVC2 WDR97 PRX CFAP57 CLMN EMP1 CERCAM SYNE4 MESP2 SOX30 ZFP36 SPATC1 TRPC5 TRIM15 ADHFE1 RTL1 HPDL WDR64 PSMG3 S100A16 RRAS C15orf62 NEURL1B ANXA10 NXPH3 SCUBE2 GOLGA7B PCDHGA11 CEACAM7 ILDR1 COL8A2 PDLIM2 HSPA2 C1QA CRABP1 RSPO4 LAD1 TRADD LGALS2 IGFBP1 JAML CCDC80 CLEC7A PLPPR5 ZNF511-PRAP1 SAMD14 CYP24A1 PSME1 ROPN1B LRCOL1 RASSF4 C1orf146 CA4 SLC8A2 DPPA5 PLEKHA6 TSNARE1 GRHPR ZSCAN10 SLC32A1 C1QB ESPN HLA-DPA1 GATA5 MYC LHX5 SLC15A3 FN1 DUSP9 PIEZO1 FKBP6 AZGP1 ISG20 C1orf210 SCD5 CBLC CST2 HTR1A EBF4 CD151 SLC2A12 TRAPPC9 GSC PRTN3 C1orf105 KLK5 LRRC61 TESC RAB38 FLRT3 MPP4 PARP12 GALNT5 TMEM150B SYT3 CD69 NR5A1 PSTPIP1 RUVBL2 IMMP2L SELENOV ABTB1 ZNF248 FXYD7 ALPK3 SELENOW TPSG1 SMOC2 RPS9 MAML3 NPFF ZFP57 KRT23 MANBA DNAAF11 ACKR1 DOCK2 SLC4A11 SAMD13 TAP2 TAPBP SPSB3 AKR1C3 TPSD1 KISS1R CDH1 ITGA2B JPH2 TRANK1 RARG SEZ6 NPHS2 ALAS2 DUSP26 SCX ARSF TMEM178A CEBPZOS NEURL1 RNF133 PROM2 CLPSL1 KLF18 DLL4 CALY PTPN5 DDX25 TC2N BPIFB3 THSD7B IFNL4 SLC6A5 DMRTB1 RGS1 ATP1B2 GRIK4 COLEC11 TMBIM1 FAR2 ALOX5 UBOX5 BHLHA15 TSPO2 DNASE2 CTNNA2 SHFL IRF6 WDR18 ST3GAL1 C1QL2 TRIM61 AIRE SPATA18 TICAM2 KRTAP2-3 CHKB MAP1LC3B2 NLRP10 CST1 DMRTA2 SAMHD1 PDZK1 PAMR1 DOK5 LAMP5 SLC27A6 CFD BNIPL ATRAID RXRB IL36R TULP2 CBFA2T3 PYCARD NPW SP110 TCF21 SERPINB2 MRGPRE CCDC177 ACP5 MEIOB HES1 TOX2 RAB25 ZSWIM3 FRMPD4 LUM CLEC18B CCDC87 C7orf57 APC2 LCN15 MYL3 ADGRF5 GATD3 TNFAIP3 KIF12 HMX3 SLC16A12 FHDC1 C1QTNF12 DEFA6 SOX10 OAS1 LFNG ARSA GC SMIM5 AGR2 DTX2 DHRS3 FA2H BST1 PPFIA4 HPCAL4 TMCO4 DHH CACNA1I C1QL1 TNNI3 VEGFB PLA2G4B TCP11 CDKN2A EDN3 ZBTB3 VIPR1 KCNB2 BMP7 AK4 HS6ST3 GNMT TESMIN DIRAS2 GABRP DHDH MX1 GYS2 PPP1R17 PRDM16 GRAMD2A ARRDC4 NPEPL1 IL32 ENDOU ADGRL4 HORMAD2 CXorf49 SCNN1B THSD4 CFAP95 CELA2A PPP1R13L STEAP1B HTR1F VIL1 SMPD2 HSPB2 UBD GJA9 SPNS2 SST B3GNT9 ERVV-1 ENTPD2 LILRA6 PADI2 PRSS51 FNDC10 TGM1 GATM AASS ACSS1 CRHR2 DRD3 TNFSF4 IL20 TMEM265 PRRG2 TNS4 NOXO1 NTN4 TH SCN7A CBR1 OSR1 ADAMTS14 LIMS2 HMCN2 STX1B RRAD FAM124B FRMPD2 TFEB LMNTD2 GPR142 SPR FOXJ1 CYP2A13 DNALI1 GJD2 PAOX BARHL1 CCDC54 ARHGEF1 PZP PNMA3 IGLL5 SARS2 CALN1 AZU1 ACAP1 ABCA7 ACBD4 HES2 SLC7A3 FAP C3 PDGFRL WNT4 P2RX5 DAB1 CCDC141 CR2 CALML5 SH3RF2 ARHGEF5 SYNGR1 FAM236A TMEM266 CD79A DEPTOR LRATD1 COL14A1 RTL4 APOA1 GALNT9 AGTRAP APCDD1L EPO COX8C TACR1 SPATA20 SOX3 ARHGEF37 CADPS2 SCUBE1 CASR CIMAP1D GPX7 DLX2 CCNP UCP2 GRID2IP CSRP1 EFNB3 FAM9A RDH12 PAX2 KCTD8 CLTCL1 TMEM175 PRKD1 PADI3 DPP4 DUOX1 CCDC74B C16orf96 GLS2 LGI1 ABCG1 TPO CLIP2 RHBDL3 TSPAN15 FAM131C RFX8 CAD KLK1 APOM CDX4 SLC44A4 ASTN1 ECHDC3 SHISA7 ARPIN CRIPTO IDO1 NR1I2 IRF7 PNCK MAB21L4 MUC20 KRT17 COL17A1 NOVA2 ANO2 TP73 ATP12A PTPN3 MYOZ2 SOWAHB ST6GALNAC6 DOCK6 KRT33B RBP5 SLC22A17 NTF4 SORCS1 SYN3 CDKN2B RHBDL2 RNF212 BICDL2 WIF1 CYB5A MOXD1 ODAD3 SNTB1 DNAH1 GAS6 PLK5 B3GNT3 CAVIN3 PSD RASAL3 NPTX1 CRISPLD2 UNC13D MICAL2 AQP9 GPR176 ASTE1 WFDC2 CD74 SLC24A2 PHF19 CALHM6 MILR1 RIN1 VEPH1 IGLON5 CYP2J2 ARID3C SPON2 CD48 ZFP42 P4HA2 TRIB1 PDYN CRYBG2 MAGEA9B RNF112 BACH2 CD300LD TMEM217 POU5F1B KYAT1 COL22A1 TNNT3 TBC1D17 RFLNA SLC52A3 IQSEC3 SNTG2 SDR42E1 TESK2 ACP3 ERLN SCRT2 PLN HSD3B1 OTOP2 GPR25 CLDN7 KHDC3L MAD2L2 ANO5 UBQLNL SLC30A2 SHISA2 MAPK13 C11orf16 MEI1 HLA-DRB3 MYL2 KCNH5 ANXA4 PLAAT3 CSAG1 SFRP5 GRHL3 OAS2 TMIGD2 CADM3 DQX1 PLAAT5 TMEM71 C5orf46 MAP7 ZNF44 STOM CSH1 TRIML1 TNFSF11 TRHDE PNMA5 HIF3A TRIM31 CPLX2 NPAS1 BHLHE41 DMBX1 DACT2 IFT140 LCP1 TFAP2A FLT1 FRMD5 PYDC1 DMP1 DCDC2C DNAJC5G NCCRP1 CMKLR2 HRH2 ROPN1 ALDH3B2 HPN ATP6V0A4 BCL6 NAALADL1 PUSL1 TGFB1 PLOD1 SH2D3A NECTIN4 TUBB4A FAM162A ASPDH ANKRD61 IGFBP5 RLBP1 CCL25 ADCY8 SLC38A4 UTF1 RASIP1 ABCG2 SLC17A9 DPP6 PPP1R14D ATP2A3 ESAM XIRP2 CHST4 LGR6 KCNA1 ICAM5 ANXA8 DLX4 THBS4 TNFRSF18 ZNF219 OPLAH CTTNBP2 GNG3 IFITM3 DHRS12 PRDM14 GRIK1 ITGAM TYROBP RUSF1 RXFP3 GJC3 TSPAN32 PCIF1 DENND2D ZNF22 KRT24 ZFYVE28 PCP2 FGFRL1 IGF2 ZP3 SOX15 DLX1 LSP1 PPM1J CADM2 PCDH1 OPRL1 TLR1 RAD21L1 SERPINA6 CERS4 PHETA2 COL10A1 CPZ IL13RA2 NMUR1 KANK3 TNNC2 CNN1 FGF16 NEU4 FKBP4 BARX2 GJB1 PAH APLN DUOXA1

Column: elife-68035-supp1.xlsx-XAV939_HNES1_hESC-gene_symbol
Genes (1458): PFDN4 SOX10 SAMD14 SBK3 C1orf226 SYPL1 FABP7 SHF ACTN3 ETV3L LUM NOP53 UPK1A GAS6 SNRPA AIF1L RAMP2 TUSC1 KDELR1 COL1A2 MAP2K2 IRX1 HDAC5 POM121C ATP6V0D1 TBL2 RIMS4 DUS3L WIF1 C1QTNF6 GBP5 ANP32B LSM10 MGAT1 PDE9A HNRNPA0 GYG2 GLIS2 PAMR1 ECSIT DLGAP1 TMPRSS2 BMF SYNE4 EPS15L1 CREB3L1 MAP1LC3C ACKR3 PYGO2 CAPS2 SYNPO B3GNT3 PITPNB NECTIN2 ZIC5 LRRN2 LRRC32 PKP1 CSK NOG MAT1A IGFBP5 CYP2S1 PDLIM1 MICOS10-NBL1 PCDHGA10 SF3A1 JAM2 CHST13 FUS TMEM222 HHLA1 LRRK1 KRT14 MFGE8 EMD LRATD1 MFAP4 PRRT2 ASPHD1 CYP2A13 CD74 SCGB3A2 SH3PXD2A ECRG4 CCDC106 CAPZB PIAS3 VGLL3 FAM131C CLIC6 HMGA1 SEZ6L DHRS3 TRIM29 RNF5 PLIN2 ZEB2 IGFBP3 PMM2 CCR10 LRP2 LRRC4B KLK6 DPM2 LHX2 KCNE5 RAB25 PCDHB14 BICRA MB EFS COL5A3 ZNF385A NFATC4 ASMTL PXDC1 LIN7A AHDC1 JUP CDA MXRA5 SLC30A8 KCNJ4 DCN RASA4B MRPL12 NAA60 FOXB1 TMEM109 DHRS4L2 UBE2E1 LDOC1 MAPRE3 RRAGA C16orf89 PLEKHB1 EMID1 GIPC3 SLIT2 SEC16B PSMG3 GBP2 IP6K1 RGS3 APCDD1 GADD45G ZBTB47 LIX1 NYNRIN TAGLN3 ZBTB22 SLC6A8 TMEM98 IGFBP4 PLEKHO1 BCL2L10 USP11 SLC35B2 SSBP3 HPN TNF ZBED2 RPLP1 MSRB1 PDK2 PDLIM4 SMOC2 TNPO2 LAMB1 SYN3 NCOR2 EVA1A RNASEK RPS9 MPND MARCKS HPS1 NELL2 WNT8B UBTD1 PDRG1 MEOX1 COL5A1 FNDC5 TMEM37 PHETA2 MT-ND2 CLIC3 UNC5A CDC42EP5 MT-ATP6 ODAD2 PEPD HNRNPA1 VASN CALML4 ROBO2 KDM6B POC1A KHDRBS2 NR1H2 PCOLCE MED16 HAPLN3 CERCAM BGN TRIP4 EIF1 PUSL1 SLC30A3 HHEX MARCKSL1 PTX3 BACC1 PCDHA11 SHISA4 MRPL34 FIZ1 SUV39H1 FBP1 ADCY6 AKR1C2 APOM RMI1 PCBP4 CAPNS1 UPK3B C20orf96 SMPDL3B SNAI2 KDELR3 ELP5 CSF1R WNT7B ETHE1 LRRC73 CDKN2B FOXP4 MAGED4B S100A4 GPR162 MMP23B CIB1 A2M SMPD1 RELB TOX TMEM120A DYNLT2B WNT5A VTCN1 NLGN3 PKDCC ENTREP3 KPTN SLITRK3 DUSP2 MEF2D GNB2 DKK2 RHBDD2 PPP1R1B BOC HEPH RABAC1 PRRT1 GRIK5 GALNT2 FBXW9 UQCRFS1 GOLT1A COPZ2 NT5DC2 SERPINA5 SERPINF2 C13orf42 APH1A SLC6A15 FXYD6 SDR39U1 ST6GALNAC5 TUBB4A SHLD1 FEZF1 ATP5F1B GPR143 GPR153 LTBP2 CCDC92 MAPKAPK2 UQCRC1 TMLHE IL1R1 TOX3 TSGA10IP RASGRF1 TFAP2A FHL1 DRD2 SH3BGRL DSC3 JPH4 WNT11 HMCN2 ATXN10 THBS2 ABHD8 JUNB CAMK2N2 TMEM250 IKBKE COL12A1 POU3F2 ATIC UBE2R2 GSN DHRS13 EPOP KLF16 SECTM1 DBNDD2 MAP1S MDK TTYH1 PIP4P2 SSC4D SEZ6 FZD2 BAK1 ZNF628 WBP1 TMEM134 RBM42 SNCG KCTD8 GASK1B RFXAP NECAB2 ASB2 CD151 FBLN1 GASK1A PKLR TACSTD2 CPT1C ANGPTL2 FEZF2 DOK5 RNF208 CCDC177 ACAP1 NPIPB11 P2RX5 LIAT1 TFEB PTPRN2 RBBP8NL GRAMD1A COMMD7 H1-10 ZBTB12 FTH1 NALF2 PFN2 COL6A1 CD99L2 ELF3 KRT19 ZBTB7B TMEM158 PPP1R14A EBI3 IFI6 TNXB PBX2 GET3 CNIH2 NME3 SYN1 TM4SF1 SOX3 RARG PRR14 SEMA7A MIDN MT-ND4 POLR2A GPC3 REEP2 SFRP1 RAC2 HHIPL1 CDSN USH1G S100A13 PHC2 MAPK10 LYNX1 VEGFC TMEM132C CLPTM1 CRYBB1 ARHGEF40 PLIN3 IL11 SPRYD3 FIGNL2 H3-3A ZNF385D TMEM191B GABARAP PLPPR2 RNLS CCDC33 PTGS2 MAP2 OSR1 KLHL14 TPRG1L AKR1C1 FOXA3 RARRES2 ARHGEF2 PLD3 LRFN4 ZHX2 MXD4 CPS1 SQSTM1 HTR7 MLST8 KLHL13 SIRPA TSSK6 PGLS MACROD1 MLPH RHBDL3 GAL3ST3 ZFAND3 LFNG HTR1D SORCS2 ZNF48 MAZ CYYR1 PRICKLE4 DNAJC4 HLA-DRA ARAF DKK3 TMEM214 MPST HDAC3 ARL4C BCL9L CLU CABP7 LOC102724594 FNDC1 C10orf105 PCDH7 IER3 EMP3 PPP1R18 UNC13D PRRT3 LEFTY2 SLC33A2 CHMP4B SBK2 CENPM MFNG CDH6 SPCS2 EIF4EBP3 FZD9 RTBDN MT-CO2 IFIH1 TBX18 TULP1 PMEL IRF2BP1 GIPC1 PCDHGB7 TCEA2 ZNF296 IGDCC4 FBLN7 SHD ADAMTS10 MTCL3 FAM163B GUCA1A JPH2 NUMBL MAP3K8 MLLT11 SEMA6B FOXO4 FN3K PGRMC2 COL16A1 ATP6V0B DDAH2 EMP1 NRTN CRB2 HTRA3 PLSCR5 SRP9 DAPP1 TACC3 ANXA8 TMEM132A MRPS6 SLC25A38 TMEM88 PTPA DYRK1B ECH1 HYAL2 GAS1 GLI3 SLIT3 CDK4 CNOT3 CPXM2 ERF BCL7B LGR6 RAB6B CAMK1G C16orf96 GARIN5A ASS1 HOXB2 ADAMTSL1 RNF112 RASL10B PSKH1 ALKAL2 SRY PODXL2 ADRA2A SOD3 RSPO3 HS6ST2 NDUFAF3 CLPP PYGM MANBAL TCIM PLOD1 CHMP6 VSTM2L COQ8B MYBPC2 NUDT2 SMIM24 FAM50B PLPPR5 RTL8A NCAM1 NDRG1 IRAK1 PRR5L TMEM39B SCAMP3 SYNGR2 GPRC5B FBXW4 AP3S2 ID2 ERCC1 OLFML2A NME4 ZNF580 MAP2K3 TMEM253 ANXA8L1 CCDC107 MT-ND3 MDFI PCBP2 TUNAR ARHGEF19 ZSWIM4 RHOD ZIC1 MSLN GALNT5 MARCHF5 PWWP2B GNAS TARDBP PIMREG HSPB2 CYTL1 SLC37A2 NKAIN1 PIANP CTXN1 NR2F2 TNFAIP3 RHOU GSPT2 TNFRSF6B KANK4 MFAP2 FJX1 IGF2 SERPINF1 PCDHGC3 ZNF503 DEDD ZNF414 TGFB2 ENO3 DKKL1 ZNF784 NDUFB4 DDX28 NXPH3 PMM1 SIT1 EFNB2 CRYBG2 TMSB15A OTX1 STXBP1 VAT1L HSPB8 CA14 WNT10B ACOT2 NLGN2 CHERP H1-0 TGM1 CTSD TIMP1 ENTREP2 LGALS3BP LMX1A CAVIN3 RHOA HESX1 TRAPPC1 SERINC2 CRABP1 ARMCX6 IRX2 PRR36 TGFB1I1 CLDN9 PROM2 SCRN2 SLCO3A1 SMARCB1 MAP7D1 PRPH2 LTBP4 ABHD14A TEAD2 HNRNPD CLXN CA8 C5orf46 CLDN3 LINGO1 ARK2C RING1 PCGF2 ZFP36L2 OVCA2 CHODL IL22RA1 PRRX1 MAOA ABHD12B CPNE5 LMO1 CCL2 RPL15 HSD17B14 FPGS SEMA3F RBPMS UBE2L6 SLC10A4 ALCAM RNF39 BCKDHA TMEM35B TMEM240 WIZ BANF1 ABLIM3 TGM2 PRKCA RND1 SEMA5A CACFD1 PROX1 FEZ1 ITGA4 MAPK7 GPANK1 SUFU PRKCD SRRM3 ITGBL1 CUEDC1 GABRA3 BEAN1 MT-ND1 LYPD1 GJB3 LGALS1 IQSEC3 GNB1L MRPL54 PPDPF EFNA3 CUEDC2 MPDU1 ZCCHC12 HRC ZNF319 RTN1 PCDHA12 SOX15 SSC5D P2RY11 DLL1 PPP2R1A LTB ZNF385B DTX4 SLC12A7 RPL3 SYT6 VAMP2 LRRTM1 CEND1 FHL3 RAB27B VWA1 B3GAT1 CCN1 HSPBP1 ZNF467 GFY NAALADL1 DLG4 ZNF521 LMF1 CKLF PLAGL1 ATP5F1D PRAF2 STAP2 PEA15 C1orf54 ATP1B3 EDA ECM1 ITM2C PNCK VIPR2 UNC45A PCBP1 NDRG2 EEF1A2 THBS4 ZNF775 ETV2 BYSL HADH SLC35C1 HNRNPUL2 RCOR2 MARCHF4 KLHDC8B CYP11A1 SMIM3 GNA15 SGMS2 TCL1B ERBB2 ANG TRERF1 OLIG3 NPAS1 SF3B4 KCNC3 PWWP3B GPR173 TEN1 WDR18 ABL1 SMNDC1 NIPSNAP3A JOSD2 LMOD1 TYRO3 APBB1 CPE RPA1 DEGS1 ZEB1 GNG5 SALL1 DNTTIP1 LSM2 MVB12A ARHGEF35 CDKN2A ISLR UTP4 PSG5 AKR1C3 MYL11 PPP1R1A S100A14 TCN2 ZSWIM9 BCL6B ITPK1 ADAMTS2 FBXO2 SLC38A5 MOXD1 ZC3H3 TMEM151B LGALS3 CUZD1 ERMAP G6PC3 HLA-DRB3 PRICKLE1 CORO7-PAM16 HNRNPH3 BAALC DEPP1 PTHLH RAVER1 SDHC HECTD2 PHLDA2 CRYAB DBNDD1 TREX1 SUSD4 CTDNEP1 CNMD MACROH2A2 TRIM21 ECSCR PNPLA2 DACH1 SLC8A2 EPHA8 PTMS SKIDA1 TAC3 CFAP77 LHPP KLKB1 SEMA3C IRX3 LY6E ZNF80 SEMA5B COASY TMEM143 LHX5 DHRS2 IGFBPL1 SPATC1L ZNF668 SRM GABRP ZNF703 ARL2BP R3HDM4 ITPKC PRX PGAM2 GHDC PLAUR RAB4A FHOD3 MAF CBFA2T3 BCL6 RPS16 DENND2B WIPF1 ATP1A3 NPRL3 CA9 ADAM12 EDC3 BCORL1 BMP1 NOVA2 SEZ6L2 HNRNPA3 EHD2 HMBS ZNF581 SRC UTS2 MT-ATP8 HS3ST2 TPBG JMJD4 TNMD GDAP1L1 OLFM2 SLC17A7 EGR1 ATP6V0C CAMKV VIM PHF13 WFIKKN1 STMN2 SIX5 PCDH8 TMEM132E ATG4D HAND1 PAK4 KCNN4 TSPAN15 GNG3 ECE2 DLGAP4 BCAM LRRN1 ALG3 PML GNG10 TMEM35A RNF175 EPN3 GDF1 ACTMAP SNAI1 OCEL1 WSCD2 CYC1 PRRG2 UGT1A6 ZNF865 RAX FTL HES3 MMP11 KRT16 BBS1 BTBD2 EMC7 CHURC1-FNTB MAP6 ZNF358 VEGFB BFSP1 RRAS RAB7B SDC3 PLCL2 PAQR9 KIAA0408 COL1A1 TRPM3 CNFN GATD3 IGLON5 DPEP3 CADM3 VPS26A STXBP2 OPN3 USP21 DHRS4 PDGFC ADA GLIS3 RBPMS2 DYNLL1 PCIF1 CADM4 AMIGO2 CENPVL1 FBL OTX2 ZER1 LARGE2 APOBEC3B CTNND2 EGR2 PPM1J C6orf141 STING1 SPHK2 SYP FAM171A2 NOB1 MUC3A LUZP2 NFE2 SQOR POU3F4 RGMA GLIPR2 RHOB SSNA1 KLK1 PSMC5 TECR ZNF597 MYD88 ADGRL1 CYP26B1 BEST2 EMILIN1 ARMCX1 KRT7 CPLX2 DRD4 MXRA8 FHL2 SLC15A3 AP2S1 CDO1 HSD11B1L PSAP SMOC1 TRIL PIERCE1 LAPTM4A KLHL4 ZFHX4 SFRP2 NRROS TNN WLS IKZF5 HOMER3 KRTCAP3 CYP26C1 LOXL2 UBE2D1 KRT5 TST NAB2 SNAPC2 HPSE2 GPR50 TUBA4A FIBCD1 CIART GAA STPG4 SMDT1 SLC29A3 NPIPA2 ZNF837 CSPG4 SLC38A4 EEFSEC IGSF1 C1orf21 IDH2 CHTF8 IFI27L2 COL2A1 MORN4 CPZ CACNB3 PKN1 DAZL EPS8L1 MTSS2 TBC1D13 TGFBI MCOLN1 SNCB RTN4RL2 ATP6V0A4 PCDHGC4 NAT14 MFAP5 SLC9B2 NIPSNAP1 CCDC160 PITX2 ANGPTL4 ERAL1 BEST4 SHKBP1 SCO2 UQCC6 ATP6V1G2 LOX FLOT2 FSTL3 VARS1 TOR4A PDYN RHOG CNKSR2 S100A3 RFLNA MUC1 RPL28 KNDC1 SLC25A28 HAS3 SMPD2 UBAP1 IGFBP2 CCNI TNNT3 CRAT SLAIN1 FRZB ST6GALNAC6 KLHDC10 KLHDC3 TOLLIP TEAD3 PEDS1-UBE2V1 B2M PLAC9 CST6 F8A1 GJB5 TMED3 PRDX2 C1QTNF4 ATP1B2 NTF3 FAP HPRT1 CCDC86 RAB11B ACTL6B GSK3A QDPR STRA6 FBXO10 AGR3 CAMK2N1 TBC1D25 CYP26A1 CENPV XG PRTG GREB1L ISOC2 GBP3 RSPO4 ALKBH7 HEBP1 FAM241B LAMB3 CDC42EP1 NCAN DNALI1 FUZ CTHRC1 MARK4 DDR1 ARF1 ATXN3 NRM MED12 SP2 PPP1R13L CBLC SAMD13 PAM ARMC6 WNT10A IDO1 SURF1 SYMPK EPHX3 AKR1A1 IL17RC THUMPD2 COMT LOXL1 P2RY6 S100A16 HIRIP3 PCDHB10 AHCY SOX21 HMX2 TICAM1 BTBD17 AMBP C11orf68 TMEM200C CXCL3 ARMC12 C14orf39 ADGRL4 ITPRIP THAP8 HSPB6 RAC3 TSPO CCDC102A BEX1 KRT6A TXN2 CD99 NRSN2 CST3 U2AF1 FAAP20 RASSF4 BIN1 TLCD3B CLDN4 CACNG7 AUTS2 EFNA1 AQP1 PEX39 HEXIM1 POSTN ELN CLIP3 GFUS TELO2 ST7 MACROH2A1 PMVK ZNF177 GATA3 SPSB4 THBD SMYD3 SLITRK6 PLEKHA4 ZNF710 ZNF219 CAPN1 SLC13A3 B3GNT8 DPYSL5 KIF19 IFITM3 SERPING1 LRRC17 ZNF579 SOX1 MMP24OS PALLD ARHGAP33 MARVELD1 KRT10 PTGES3 GSTT1 FGF11 TIMP3 PI4KB ASIC1 WNT6 PLPP7 NT5E BAIAP2L2 GALNT9 BCL3 LEMD1 SORBS3 PCLAF MBOAT7 SYNDIG1 TSPAN17 RND2 COX5A PTGES PCDHB2 CLCF1 EFNB1 FREM1 SERP2 NDUFS7 ADAMTS19 IGFBP6 EPHX2 MSI1 FKBP1A AKIRIN2 SIX3 SOBP LRRC3B TMEM179 ALOX15 PTOV1 KCNK1 PGAP3 ZNF740 COXFA4L3 MZT2B ZIC2 LRRC61 AKT1S1 LRFN3 MAP1LC3A DLK1 IRX5 BCAT2 CLDN6 DAP GNG11 BCL2L12 PLAU CSRNP1 ZFR2 DES BNIPL HCK CUTA TEF GTF2H4 GDPD2 THBS3 EIF2D MRPS2 CADM2 COL3A1 DNAJB5 SLC44A2 ASTN1 PNMT REPIN1 NEFM USP4 RBP1 TMED1 FBP2 MAP2K5 CCN2 TMEM265 SMG7 HS3ST5 BCL2L11 SCG5 TSLIG3B TPGS1 CD248 TMEM51 KRT17 TGFB1 CKB HACL2 STARD10 ST3GAL3 SLC29A1 ADCY5 CNTFR LYPD3 DMAC2 TP53I11 MYH14 FNDC4 MAGED1 GRM3 CRABP2 ADGRG1 DBP COPS6 TP53INP2 NUDT16L1 CA11 CSNK1D RNF26 CYP27A1 COL9A1 MAPK4 RPSA2 MAP1LC3B CSF1 SIX1 FKBP8 CITED2 ARL6IP5 CDK18 GAR1 TCF7L1 HDGF FST ME3 USP14 NR1D1 CEBPD TNFRSF19 TAF15 TMOD1 CLCNKB C1QTNF5 UBE2E3 ASB13 TMEM9 NPTX1 SH3BGRL3 RIPK2 CCDC97 PAX6 SRPX2 CCNK ITGB6 MEDAG EIF1B SF3A2 CHI3L2 CDH24 RGCC AGR2 RANGRF PODNL1 MSANTD3-TMEFF1 ADCY8 ATP1A2 TRIM54 PRR5-ARHGAP8 ENDOG ANO1 HAPLN4 TRPC4 PLPPR3 COL17A1 SLC25A6 RAB32 OPTC UCP2 FSD1 SOX9 BLNK LEF1 PLP2 MIF PPP3CB S100A6 PTH1R TPH2
